Paper: PMC12048756
Gene lists read by software from the paper's tables and supplementary files (Rummagene). Names were converted to human gene symbols, whatever the organism studied; row order is not kept.

Column: sj-docx-1-tej-10.1177_20417314251326667.docx-0-Target
Genes (6): AQP5 GAPDH KRT5 KRT7 MYCBP TJP1
